Paper: PMC10979344
Source: Rummagene, which extracts columns of genes from supplementary tables. Genes are given as human symbols even where the study used another organism, and not in the table's order.

Column: bmb-57-3-161-supple1.pdf-8-Unnamed_0
Genes (7): CDH13 SFRP1 SFRP2 SMAD1 SMAD2 SOX17 WIF1

Column: bmb-57-3-161-supple1.pdf-11-Gene_name
Genes (13): ARHGAP20 CPM GSG1L KIFC3 LPP LYRM1 MYBPC3 PALLD PODXL SIRPB2 SYNDIG1 TMEM240 TNXB
